Paper: PMC11055848
Gene lists read by software from the paper's tables and supplementary files (Rummagene). Names were converted to human gene symbols, whatever the organism studied; row order is not kept.

Column: 41598_2024_60334_MOESM1_ESM.docx-0-Gene
Genes (23): KLRC1 MTHFR HLA-E IL12B MTR DDRGK1 ATIC MTRR ARID5B TYMS MTHFD1 FPGS ADORA3 DHFR BIRC5 ITPA NR1I2 ADA ADORA2A GSK3B C1orf167 PTPRM MROH2A
